Paper: PMC5225243
Gene lists read by software from the paper's tables and supplementary files (Rummagene). Names were converted to human gene symbols, whatever the organism studied; row order is not kept.

Column: v1.xml-Table_2-Disrupted_geneBreakpoint_B
Genes (11): CCNT1, GPC5, NAV3, NCALD, SLC4A10, SUSD1, SVOPL, SYT9, THAP5, TOX, ZSCAN30
